Paper: PMC13796205 (part 1 of 2)
Gene lists read by software from the paper's tables and supplementary files (Rummagene). Names were converted to human gene symbols, whatever the organism studied; row order is not kept.

Column: Table1.xlsx-S7-Supplementary_Table_7_Differential_gene
Genes (1309): ACOT9, SPCS3, KIAA0040, IFI30, FMO1, THEMIS2, ACP3, ARHGEF3, TLR2, VAV1, VCAM1, LAIR2, CYP27B1, CP, MMP13, EIF5A2, CLEC4D, CST7, CD22, LOXL1, SLC35G2, TPM4, TNFRSF10B, GRK3, C5AR1, MMP7, DAPP1, SLC24A3, IL1B, CD38, CHST11, CAV1, TNFSF9, SIGLEC5, CCL11, OSM, PLVAP, FSTL1, SEC13, PLEKHO2, ZNFX1, STRIP2, CXCR4, RND1, CFLAR, HLA-DMA, GMFG, SH3TC1, CCL2, PLA1A, SLC15A2, FCGR3B, STAT1, TWIST1, CD52, CD44, FADS1, PKN1, HECW2, ITGA4, AIM2, UNC5CL, HYAL2, FZD10, EOGT, WIPF1, ERO1A, CD5, PF4, FSCN1, PHLDA2, ELL2, HLA-DRA, PITPNC1, RAC2, SLAMF6, VCAN, MYOF, C4BPB, FDCSP, FBN1, STARD4, ZHX2, APBA2, KRT6A, CD3E, ZNF267, IGFBP7, RUNX3, MYH10, DDX21, ADAMTS1, CCL22, GJB3, IPCEF1, SRGN, SMARCB1, SCD, GBP1, ITGAL, KNTC1, FILIP1L, ISG20, PDIA5, TDO2, MX2, DCPS, PDE4B, PTGES, TMEM255B, BASP1, RAB34, PTGFR, CX3CL1, TGFBI, SLC16A4, SNPH, C1orf216, SLCO1B3, ZFP36, RPL39L, XBP1, RNASE6, CEP19, COL5A2, RIPOR2, PILRA, CTSL, TNFRSF12A, ELMO1, MAD2L2, IL7R, LAX1, ME1, SOCS1, BATF3, SLFN12, IFITM2, VEGFC, RGS16, NFKBIZ, IFIT3, ST3GAL1, TREM1, NOD2, SIK1, DCN, LAPTM5, FJX1, CEP55, TNIP3, PRKAR2B, IL26, TRPS1, CD86, LCP1, PARP9, IFNG, TNFRSF11B, STAT3, CD48, JCAD, PTHLH, PPT1, CYB5R2, ZNF469, MS4A14, GBP4, MSANTD3, CR2, SYNE3, FCER1G, FAM20A, TFF2, SERPINB3, GABRP, MMP12, SH2D1A, APOL1, LILRB3, SASH3, FAM89A, EGFL6, TMEM154, BLVRA, TNFAIP3, FCGR1A, GABRE, LST1, NLRP1, KLK12, TMEM163, ERG, ERAP2, ZNF222, ADGRF5, CASP1, APOL6, SMARCA1, ACSL4, GTSF1, LRRC8C, SCARA3, LRRC32, TMPRSS3, CLEC2D, TTC7B, SDR16C5, ANKDD1A, OAS2, RSPO3, ITGB2, KLF7, GPR18, ERP27, GALNT2, IFITM1, WNT5A, DNAJB9, F2RL2, COL4A2, TPST1, PLA2G2D, OSBPL3, GOLT1B, FPR1, EVL, SLC22A15, CXCL6, PXDN, ADGRE1, ETV7, ASPHD2, IL4I1, CXCL8, CFHR2, IL10RA, ISG15, CD74, F5, AFAP1L2, PTGS2, SHISAL1, PGD, HSPA6, OSCAR, CPB1, GIMAP6, IL24, VSIG1, ADGRE3, DEMA1, CCN2, CXCL9, IGDCC4, DRAM1, SPON2, GUCY1A1, FOXQ1, COL15A1, TCN1, CCDC69, LRG1, TCEAL7, KLHL6, INHBA, REG3A, HS3ST3A1, IL21R, TYROBP, SOD2, S100A9, DCSTAMP, RESF1, TNFSF8, THY1, TNFSF13B, LIF, BFSP2, NPTX2, APOD, TNFAIP6, CLEC1A, CD3G, HCK, CD1B, REG4, SULF2, TSPYL5, AGPAT4, ADGRF1, CH25H, MEOX2, PSAT1, ARFGAP3, INSL5, LY96, TIGIT, CD79A, ANKRD29, ALDH1A2, DCANP1, PDGFRB, TWSG1, RIPK2, GMPR, CLIC4, LRRK2, IFI44, CEBPD, CCDC3, LILRB2, HLA-DQB1, SLC1A4, CXCL10, PARP15, DUOXA2, TMTC1, HEG1, SLC41A1, NUCB2, ST8SIA4, LPIN1, APOLD1, LIMD2, LYN, TRAF1, NRROS, GLRX, SERPINA1, FOS, SLC16A6, APOBEC3G, CLDN1, MYO1F, TCIM, SLC16A2, SGCE, GFPT2, MCC, RGS1, SPNS2, S1PR3, LAMB2, ARHGAP30, CAVIN3, PYHIN1, GPR171, IFNAR2, PPM1M, GNAI2, TNFRSF17, SLC6A14, KDELR3, CPS1, GRHL1, TGIF2, FADS3, SLFN13, MANF, P2RX5, FBLN5, TRAF3IP3, SGIP1, MCTP1, NCF2, RAMP2, SLFN11, GNLY, DUOX2, RAI2, IFI44L, KCTD14, RASSF2, TENT5C, CMTM7, RHBDF2, SLAMF8, GALNT6, CD1D, TIMP3, PTPRC, KLHL5, CRELD2, RASL12, HTRA1, EHD3, TMEM71, XAF1, IL18R1, PAPSS1, BATF2, RGS19, CASP4, TESPA1, IKBIP, ARHGAP9, MNDA, C1orf54, IRS1, COL12A1, ANGPT2, IL13RA2, SORD, TRIB2, PSTPIP1, RBPMS, CARD8, CD19, LYSMD2, CD180, CD163, IDO2, SLC2A3, LPL, NQO2, PFKFB3, MMP3, ESAM, CNTRL, FYB1, WFS1, MAPKAPK2, BHLHE40, LY86, COL3A1, CHAC1, CCNO, TPSAB1, PPIB, ACSL1, GSDME, HSPA5, PKHD1L1, SPARC, BMAL2, RNASE2, PTPN6, GPSM3, PLEKHO1, GZMK, DPYSL3, CDH11, MUC1, PLAAT4, PSMB9, BHLHE22, ITK, HSD11B1, CD72, ANP32E, TENM4, EOMES, CXCL11, CXCL1, TDRD6, NID2, CCR7, SERPINB5, GAPT, OLFM4, LYZ, CSF3R, LILRA3, CHRDL2, CD37, TMEM45A, OSMR, SPARCL1, EGR1, PSMA8, KCND3, TM6SF1, FERMT2, SP110, TFEC, PTGDS, LTF, PPM1K, FCRLB, PTPRM, CAVIN1, RBMS1, SHROOM4, SYTL1, HBD, KLK10, HTRA4, MALT1, BGN, ALDOB, GJA4, ECSCR, CDC25B, CADM1, NR4A3, SPAG4, PRAF2, IFFO1, SAMSN1, SLFN5, RARRES2, ZYX, CPEB4, FMOD, PMEPA1, DERL3, CLIC6, CHST3, ACKR1, CLEC5A, ZG16B, NNMT, PGM3, CYTIP, CHSY3, BATF, AQP9, CETP, PTAFR, NIBAN3, IL33, SAA4, EPOP, GLT8D2, AREG, GPCPD1, RGS5, CD93, RAPGEF4, FKBP11, TPRG1, GPR65, ENTPD1, ARMCX3, BTN3A2, TMEM158, SYT11, RNF175, CHST2, ANXA10, IRAK3, CSF3, FCN3, CTSK, LILRB1, EFEMP1, VSNL1, LDB2, CALHM6, RFX5, CLEC4E, MADCAM1, DNM1, SIRPA, GIMAP8, MMP1, CSF2RB, DOCK11, UPP1, TLR1, SLCO5A1, PPP1R16B, CXCL3, IL27RA, PTPRCAP, EFEMP2, SOD3, APLNR, SEC11C, ABCA12, ADA2, CERCAM, TNFAIP8, OLFM1, TLR10, GYPC, HLA-DMB, SIPA1, APH1B, EID3, LMCD1, FMNL3, RRM2, NIBAN1, FGD3, IDO1, S100A7, FBXL2, IFI16, STC1, PIAS3, WNT2, CD82, RGS2, SWAP70, IGSF6, TAP1, ANXA1, PLEKHS1, TNFSF11, ZFPM2, RBP5, PLAU, AHR, LCN2, AKR1B1, FLNA, APOC2, RAB8B, TYRP1, KLK7, TM4SF4, BTK, PRSS1, IL12RB1, FOXF1, SLC7A5, HLA-DPA1, FCRL5, EVI2B, TNFRSF1B, PHLDA1, UBE2L6, TGM2, IRF1, HGF, TNC, MATCAP2, ICOS, CD14, VNN1, TMEM200C, LCK, ELK3, AZGP1, CCL19, CHN1, SRD5A3, SLC43A3, KRT17, ZNF521, SLAMF1, ART3, DEFA6, CCL20, S100A11, IFIT2, BNC2, CYP4X1, PTP4A3, CD27, ANXA5, NLRC5, MUCL1, C2CD4A, SPOCK2, HYAL1, CTHRC1, RGS18, SOCS3, COL14A1, PLAUR, TNF, PARVG, NDP, CDR2L, MRAS, COL6A3, NOS2, PPP1R18, SEC61A1, CXCL17, CPNE5, GPR183, BLM, TOX2, SHANK3, RGS4, ITGA2, PEAR1, TNFRSF10C, SDF2L1, LAMP3, ENO2, MEI1, HLA-DQA1, ITM2A, ADCYAP1, PDPN, ADAMTS5, BTN3A1, EDEM1, MME, SPHK1, MAP3K5, TFPI, SEC24A, MMRN2, TUBB2A, CD3D, CEP128, RASAL3, SEMA4D, SLAMF7, ADGRL2, SLC16A14, APOC1, IL18RAP, CCDC80, PDIA4, ADGRE2, CREM, HOMER1, VIM, SLC25A32, EMP3, HSP90B1, DUSP22, PDP1, CSGALNACT2, PCED1B, SERPINB7, KLK11, REG1A, GOLGA8A, GRINA, FCMR, PARP8, IL1RN, SLC7A7, CEP170, NRN1, PRRX1, ADCY4, NXPE3, CEP112, MAGEH1, BCAT1, PNOC, FMNL1, SPP1, CALR, FKBP10, SMAP2, TNFRSF9, SEL1L3, STOM, ZNF239, HCST, PPBP, CD40, NR2F1, PLA2G7, CXorf65, BTG2, SULT1C2, BST2, RASGRP1, DDR2, KLK6, F3, COL1A2, DNAJC10, ADA, CTSH, P2RY8, TIMP1, PRDX4, NXN, TIFAB, TPK1, MSN, ALDH1A3, STS, ADGRL4, LIPG, THBD, GREM1, HDC, FXYD5, FGD5, FCGR2B, MIF, LYPD6B, ISLR, TMEM156, SH3PXD2B, TSPAN18, STAP1, ACAP1, RAB31, RHOJ, OLFML3, RGCC, C3AR1, GPR176, HSPA13, SLC4A11, MYEOV, DUSP14, ITGAX, MAP4K1, PDZK1IP1, MAP3K7CL, NAMPT, CNRIP1, RNF24, IKZF1, ASRGL1, ARHGAP15, CDH5, CALCRL, CD300A, FAIM2, ASS1, FAP, G0S2, EMB, FAM167A, LAMB1, PLA2G2A, MXRA5, GIMAP7, MLLT11, HOXB13, NHERF2, CSGALNACT1, LUM, PLPP5, ZBED2, CD55, NLRC3, SERPINB9, HYOU1, GBP5, PEA15, WWTR1, EMCN, SLC5A1, LY6E, SNX10, FNDC1, COL5A3, WAS, BAG3, CYP27C1, PMAIP1, OLFML2B, FAM78A, EML1, MMP10, OAZ2, PKM, S100A2, P2RY13, NFE2L3, SH3BP5, CASP5, ST8SIA1, TTYH3, GUCY1B1, MCAM, CNN2, CCL4, ERLEC1, SERPINF1, TBC1D10C, C2, CXCL16, AMOTL2, GPX7, CXCL5, MCUB, THBS2, ATP10D, SERPINI1, LILRA1, SNED1, HSH2D, C1R, ITGA5, MPP3, TRIM29, CMTM2, FOSB, SERPINA3, IRF9, COTL1, ZC3H12A, GZMH, PPY, DPEP2, DYSF, SGMS1, DUSP4, LSP1, GIMAP5, CFI, EPSTI1, SRGAP2C, UCP2, CLIP4, CLDN2, DUOXA1, RAMP3, TNFAIP2, SELP, EGR2, CD69, FBXO16, HAPLN3, LMO2, KYNU, RIPOR3, JUNB, CXCL13, DNAJC5B, ADGRA2, CXCR2, CD1A, CD248, KCNJ8, KRT6B, SLC6A20, APOL3, CHST15, ARID5A, C16orf54, VGLL3, LILRA2, MLKL, S1PR1, PECAM1, EPHA2, PIM3, PROK2, CD8A, TIPE2, NAP1L5, LGALS1, S100A4, SEC24D, FGR, PROCR, PRR16, GPX8, CCR1, MTCL1, SULF1, MIA, SSR3, COL5A1, GPR155, ALPK2, CYRIA, C2CD4B, ARHGEF6, SLC15A3, SIT1, DENND1C, TRIM22, ADAMTS3, SHCBP1, MR1, MAP4K4, CPZ, FBXO6, PANX1, IER3, SEMA4A, LHFPL6, LAMC1, MYL9, WDR54, EHD2, LCP2, RNF166, GPR137B, SP140, DMBT1, ERMN, PIK3R5, CHI3L1, AGTRAP, CD1C, MMP9, ST3GAL5, FUT1, CFB, PTPN7, PALMD, PMP22, PRAC1, HCLS1, DUSP10, STXBP1, BTN3A3, TIMD4, SLPI, KCNJ15, KMO, TIGAR, VWF, AQP3, PLOD1, LAG3, ANKRD22, HHEX, GLCCI1, PSMB8, EPB41L2, FCRL3, TFPI2, SEPTIN1, BCL6, BCL2A1, CALU, LPCAT1, XDH, EIF4A1, CATSPERB, IL2RA, SPI1, STING1, PCDH17, PAM, CD34, TXNDC11, CHI3L2, ADM, HVCN1, SH3RF3, GLUL, CD2, MGP, GPR4, CD300LF, CCDC102B, PAPLN, IL1A, ICAM1, HCAR3, CXCL2, SELL, TCL1A, CDH3, FCN1, SELE, INSC, SLC25A37, S100A12, RASGRP2, OSBPL8, KIF21B, GZMB, DKK1, CORO1A, NKG7, EGR3, SLA, SDK1, SACS, CLEC4A, CXCR6, EGFLAM, AEBP1, CYYR1, C3, FLRT2, GAS1, JAML, FIBIN, LDLRAD3, IL2RB, ANGPTL2, P3H1, TRIM69, DOCK8, STAT4, ATP8B2, FOSL1, PODXL, CLIC2, TUBB6, RAB33A, DEGS1, GSAP, SFRP2, SERPING1, GNG11, DEF8, SESTD1, FUT8, GNA15, JAK2, ADGRG3, PLEK, FCRLA, SEMG1, CSF1R, GEM, ENC1, FGF2, KCNA3, SPRR1B, CHSY1, SERPINH1, GABBR1, SLC7A11, TSHZ3, NLRP7, GIMAP2, CSRP2, MAFF, AHNAK2, DEFB4A, IL1R1, CBLN3, ENKUR, IL15RA, SLC6A6, CYTH4, ACOD1, SELENOM, S100P, LAP3, GGT5, CEMIP, MS4A1, NCKAP1L, TAGAP, DNAJB11, PDLIM4, VNN2, IFITM3, TCF4, TRAT1, DDIT4, IGL, CTSE, SEC14L1, BANK1, S100A8, TFF1, CPA3, LY9, TM4SF20, LRP8, BACE2, RNF183, TBXAS1, TMEM131L, TEAD4, CD274, CARD6, ITPRIP, TPST2, BACH2, PCSK1, TMEM92, MAP3K8, CTPS1, LSAMP, ABCC1, CSTA, HLA-DOB, KDR, PLS3, RNF213, CD80, ZNF275, NRG1, VPREB3, COL1A1, CCR6, HLA-DRB1, GFUS, DSG3, DENND5A, SAMD9L, COL6A2, ARHGAP25, LBH, C1S, CEBPB, BIRC3, FCRL1, PRDM1, CRTAM, MTHFD2, MYDGF, TAGLN, TACSTD2, ENPP2, ECM1, SPINK5, LPGAT1, HIF1A, SELENON, MFAP4, IGFBP5, COL18A1, CLEC2B, SPINK4, CTSC, LTBP2, GBP2, RCSD1, NCF4, ASAP1, PCOLCE, COL7A1, FYN, RASGRF2, SELPLG, TM4SF18, NR4A2, KCNN3, TTC9, AGT, RHOH, GLIPR1, ROBO1, CBR3, CR1, ADGRG6, PKIA, CPXM1, ANXA3, PGGHG, GLT1D1, CCN1, ZEB1, MYCBP2, CXCR1, CYBC1, APCDD1, ARMCX2, RILPL2, PKD2, WARS1, HIVEP2, IL11, PIM2, NALF1, DZIP1, IGFLR1, TLR8, TAP2, APOL2, ICAM2, TLCD3A, MMP19, COL4A1, MICB, CTLA4, MCEMP1, TUBA1A, CCL18, CCL21, ARL4C, CEACAM6, REG1B, IL6, TMEM263, SH2D2A, LTA, TXNDC15, EVI2A, EBF1, GJA1, AOPEP, NTNG2, SEPTIN6, UBASH3B, PREX1, STEAP4, CLCF1, NEXN, SCRN1, CFP, CD83, LRFN5, PI3, CPVL, RASSF5, DPT, ZBP1, MEOX1, TSPAN11, ALOX5AP, PLK2, C2CD2, S100A3, GPR84, SLC2A6, CREB5, C4BPA, CLEC14A, ITPR1, MAP3K20, SRM, GIMAP4, ARHGDIB, DEFA5, POGLUT2, DOK3, CLU

Column: Table1.xlsx-S7-Unnamed_1
Genes (935): KLK1, FMO4, CYP4F12, PHLPP2, BAIAP2L2, SLC23A3, GJB1, NMNAT1, CMBL, CCDC17, DOLPP1, ZNF768, NR1I2, SEMA6A, PBX1, ZDHHC11, EDN1, NUDT6, ALKAL2, SECTM1, HHLA2, OSBPL1A, P2RY1, NMT2, DAPK2, USP2, BCAR3, OAF, NDFIP2, TRMT9B, UGT1A6, EHHADH, RFLNA, MYO15B, CROT, SLC35D1, DNAJC22, SUCLG2, REEP4, CIPC, HSD3B2, DMAC1, SPR, PRAG1, CA2, SMAD7, IMPA2, AUH, ZNF575, KLKB1, AKR1B10, SLC25A23, OCRL, PTGDR, SLC16A9, WSCD1, MAMDC4, PKDCC, F2RL1, CAMSAP3, SLC37A2, PELI2, HSD11B2, SOSTDC1, CDHR1, HSD17B2, G6PC1, AMACR, TMEM54, IYD, ACADS, CA12, FGFR3, EXPH5, IP6K2, SRI, SULT1A2, ADORA3, NMNAT3, KCNJ2, BEST4, HNF4A, ZNRF3, BTNL3, STX3, PBLD, DNAJC25, FGF9, MIGA2, PDHA1, MPZL2, MCOLN2, VSTM2A, ZBTB7C, PPFIA3, MEST, CKB, SOWAHA, KBTBD11, UGDH, PTGR1, MTARC2, HOXA3, MT2A, PSD3, PHOSPHO2, XK, TMEM139, LRRCC1, HNMT, NLN, ALDH1A1, SUOX, STARD10, SLC26A2, CYP4F2, CA1, NR1H4, HPGDS, ANKRD9, APPL2, NXPE1, IFT74, SULT1A1, SLC35D2, WNK4, TDP2, CCL13, HOOK2, GDA, ECI1, TTLL6, STAP2, SDCBP2, ADH6, CACNA2D4, OVOL1, HYKK, CACFD1, CCDC183, INPP5J, ZNF775, SEMA5A, MROH7, NHEJ1, FHDC1, KLB, MPP7, SLC19A3, KIAA1958, CFD, SLC41A2, HPCA, OPN3, BTNL8, BTBD3, IFT70A, EPB41L3, ZNF33B, CGN, HSDL2, LIN7B, TMEM37, PANK1, VAV3, FBLIM1, CNTN4, ZNF823, ZSCAN31, SLC10A2, SLC17A4, SUGCT, PMM1, CLMN, GSTA1, FOXD2, LIAT1, MB, SLC39A2, DUSP21, SSTR1, TRPM6, CD177, UQCRC1, UGT2B17, CYP2J2, SENP8, SVOPL, LNX2, SULT1B1, NHSL3, LGALSL, HOXA7, CDK20, SLC39A4, ADIRF, B4GALNT2, ADPRHL1, SERF1A, RCN3, GABRB2, NEURL1B, HNF4G, MS4A8, LRRC31, CDX2, IQGAP2, SACK1B, SLC44A1, PCK2, NAT1, PROM1, ACOX2, SLC6A19, PITX2, FABP1, PLEKHA6, TRIM36, ENGASE, PAG1, ENPP3, TMT1B, DHDH, HDAC11, STX19, GGT6, ACADM, CAPN9, TSTD1, MGAT4B, HR, SAMD13, OCLN, KDF1, AKR1C3, CCDC68, EPB41L1, LLGL2, CHMP4C, SCTR, ERMP1, MYO1D, ANKH, HSBP1L1, CCDC112, MGST1, SLC51B, MIER3, HOXA6, CRYL1, UNC5B, PLCE1, MT1M, HOXB6, CHP2, TAT, AMPD1, MXI1, ABCA8, CNNM2, TNNC2, GAS2L3, PIGZ, APOBEC3B, CYP27A1, F13A1, GBA3, GCOM1, MNX1, GALM, LYSET, RAB40B, MACROD1, MGLL, FABP3, PPP1R14C, LIPC, INSYN2A, TRAPPC6A, PLCD1, RIMKLA, ACOT13, FOXO4, MT1HL1, PDK4, VLDLR, CPM, ACOX1, ZNF91, RUNDC3B, ANXA13, SLC20A2, NCKAP5, PGAP3, HEPACAM2, SLC25A25, PTGR3, NIPSNAP3A, STBD1, TSHZ1, BEST2, CACNA1D, ATP6V0D2, EDN2, CNNM4, HSPB3, FDX1, NIPAL1, MAGI3, USH1C, TSLIG3C, PDZK1, ELMO3, PRKACB, RELL1, CEACAM7, C1orf115, FXYD3, PPARGC1A, SLC44A3, ASAP2, ACSF2, LEAP2, DPP10, TMEM65, RBP2, CEBPA, HIBCH, IL17RB, TUSC1, FZD5, SLC22A4, BDH2, TMCC3, TLCD4, PRRG2, STYK1, MOGAT2, NANOG, SCAP, GDPD3, DHRS1, ABAT, IHH, MLYCD, PAQR5, AGAP1, ACOT8, KLHDC9, CHPT1, VPS13A, GRAMD1C, GPD1L, TUFT1, SLC67A1, BCKDHB, BMP5, CBLN2, ENDOD1, ASAP3, KANK4, CHGA, AMT, RAB6B, PEX11G, SEC14L5, C14orf93, ADORA2B, TM6SF2, TRHDE, ROGDI, ZNF564, ACVR1C, TOB1, KRT12, P2RX4, KRTCAP3, MARVELD3, LRRC1, COBL, BKGD, RNF157, APOM, GLOD5, HTR3C, IGFBPL1, CPA2, TMEM116, NXPE4, MPST, DSC2, C11orf52, FCGRT, EFNA5, DDAH2, LAMA1, ISX, PAPSS2, LRRC19, NAALADL1, SUCLG1, GNA11, SSUH2, HOXA2, CWH43, ANK3, HEBP1, GPA33, ETNK1, ADH1C, ARHGEF37, DNAI4, C1orf210, LANCL3, C9orf40, MOCS1, SLC22A23, SLC25A10, RILP, RAVER2, ALPI, TST, ENPP1, TRPV1, HOOK1, ZNF112, CCDC9B, HRCT1, RMND5A, DQX1, AKAP19, HMGCL, RAPGEFL1, PEX26, CDK3, SDSL, MT1E, SPHK2, HOXB9, PLEKHG6, GPR143, EIF1AY, SERINC2, VSIG2, ELAPOR2, NAGS, PFKFB2, MEP1A, NDUFC1, SH3GL2, TUBAL3, EFNA1, LRP4, SORBS3, EEF2K, DHRS11, DENND2A, CDKN2B, ESRP1, BCO1, GLYCTK, PEX11A, KCTD9, PNLIPRP2, PRAP1, PANK3, TSPAN6, PIP5K1B, DTX4, TP53INP2, SLC22A5, ALG14, NWD2, PLEKHH1, MTARC1, AKR7A3, TEX101, H2AC8, PHGR1, PPARG, CBLC, ACOT11, CEACAM19, CHAD, ACAA2, PLIN1, ACVR2A, SLC30A10, CCNJL, HMGB3, ZNF415, CLDN23, GDPD2, GIPC2, TFCP2L1, ALDH18A1, USP30, NECTIN3, TPRN, LDHD, RBKS, CRAT, B3GNT8, HIGD1A, H2BC5, TEX11, UGT2B15, TMEM220, AP3S2, GAL3ST4, KIF12, GXYLT2, NICOL1, ACAA1, CES3, VIL1, COQ3, ENTREP2, CELA3B, FAM110C, SLC20A1, CLYBL, SYTL2, BSG, TLN2, NRARP, TAFA2, HSD17B11, GLTP, BCL2L10, NETO2, MTMR11, DNMBP, SHD, FAAH, AHCYL2, HSD17B3, OASL, GLB1L2, CENPV, ZSWIM5, MMUT, MCRIP2, TLCD2, ESRP2, MAP7D2, IRF6, MRPS30, ANKRD40CL, FGFR2, CTDSPL, TMEM125, NPY, RPS4Y1, PGM1, MKRN1, SPINT1, NTN4, ARHGAP44, GPR15LG, RPP25, DECR2, SCGB2A1, PPP1R36, ASPA, FABP2, CISD3, CLIP2, EYA2, TSEN2, TM4SF5, EIF4EBP2, SLC9A2, ALDH6A1, PEX19, BCHE, BMP3, PRKG2, EPB41L4B, H3C10, MEP1B, GRTP1, FAR2, HDHD3, SACK1G, HAVCR1, RPP25L, HOXA9, ABCG2, CD160, STEAP3, IL1R2, ATP8A1, PAQR8, EPB41L5, ADCY6, DEFB1, MAB21L4, RMDN2, ACSS2, GUCA2B, HADH, NAT2, ABR, AVPI1, ADGRA3, SHROOM2, ANO7, PGAP4, PPID, ZBTB10, CA7, PPP1R14A, ELF3, OVOL2, GPR160, ACOT4, PPP1R16A, ABHD3, FREM2, PRR15L, ATP9A, SPINK2, CHN2, DEPDC7, PLA2G12B, OCEL1, ZNF57, RRAS2, CLCN2, GOLT1A, SELENBP1, PXMP2, NR5A2, DDC, NPY1R, ME3, PDE4C, MAOA, GALNT12, SH3BGRL2, MPC2, ZFP3, MT1G, TRAF3IP2, PTPRR, ZC2HC1C, AQP7, SYT17, C8orf82, MUC20, AFG3L2, CEP70, CDHR5, DIO3, ABCC3, UGT2A3, CLDN8, PADI2, NDRG2, PDE6A, SH2D6, DYRK2, MBOAT1, NR3C2, GUCA2A, SPMIP4, CYP2C9, CBS, UQCR10, REPS2, CAPN13, EAPP, SGK2, TMEM164, PDE8A, CCDC196, SNORC, PLA2G12A, RNF135, KCNK10, TMEM177, TMEM171, LRRC75A, NAAA, KCNE2, SLC35G1, CYS1, HOXB5, RHOU, RAB17, FSIP2, BPHL, CNKSR3, GUCY2C, ACSM3, CPT2, RPL10L, SAG, ABHD17C, PGCKA1, TMEM38B, SETD9, KIFAP3, SLC4A4, MOGAT3, NBPF1, MTM1, C1orf226, FAHD1, PDCD4, C14orf180, PCDH20, CXADR, PGRMC1, KRTAP4-1, TMEM53, ABHD5, KLF4, VPS37B, SCAPER, TCEA3, MPND, AAMDC, PLCD3, NTPCR, ABCB11, TRIL, PPP2R3A, MACIR, MAGI2, ANKS4B, SCIN, TMEM183A, RNF138, HMGCS2, RDH5, TMEM141, SATB2, DISP2, OTC, SERPINA6, KIF16B, ZNF124, HOXD8, CLRN3, MRPL34, UGP2, CRACD, NEURL3, TMEM98, FMO5, UGT2B28, RPS6KA6, ASB13, ESRRA, NEDD4L, CNTN3, TMC4, ATP23, DHRS7C, ULK3, BICDL2, MT1F, GCNT2, PTK6, SLC16A5, SLC25A20, CMTM4, ZG16, MT1X, MAST2, BDH1, SH3BP1, SCN9A, CLCA4, GRB14, TMED6, EDN3, SPIRE2, HOXA4, CASP6, SEPSECS, PCK1, SCUBE2, KCNK5, MMP28, ANPEP, NHERF1, DEPTOR, XPNPEP2, AK3, BCL2L15, TSPAN7, KRCC1, SNX30, MYO1A, C9orf152, FRK, TMEM63C, CAMK2N1, HPGD, PRR15, PLXNA2, TRPM4, CES2, SLC27A2, TINCR, EPHX2, RETSAT, TNMD, ANO10, HAPLN1, SLC39A5, PTPRF, SHROOM3, GSTM4, ATPAF1, IGSF9, COX5A, TRABD2A, ZNF439, GPRIN2, CA4, FRMD1, CYP2B6, PHYH, RETNLB, GHR, KLK3, SLC16A1, CRYBA2, SLC3A1, SLC26A3, TECPR2, ARRDC4, ETFDH, MPZL3, CYP3A4, SH3BGR, NDRG1, SLC25A34, PRXL2A, MAMDC2, BRINP3, MS4A12, SLC25A33, LCN15, MGAT4A, APOH, THRB, NHERF4, SLC36A1, HCN3, SLC38A4, GRHL2, GMNN, PPDPF, NEK3, PLD1, HOXA10, CPT1A, FAM162A, SLC51A, ENTPD5, FLVCR1, TINAG, A1CF, FNIP2, CNGA1, ARL14, NEU4, CTSV, NSUN7, MAGI1, TMEM38A, ITPKA, ANO5, PFN2, GAREM1, SLITRK6, MAPRE3, SLC23A1, PKIB, NAP1L2, SPMIP6, LRRN3, UGT8, NBEAL1, RNF128, ZDHHC23, LTK, VIPR1, AQP11, AQP8, FRAT2, SH3RF2, ABCB1, EMILIN3, HNF1B, CLCA1, ESPN, ANO9, PPP1R1B, PDK2, TMEM72, BTBD8, TJP3, HOXA5, NVL, SLC1A1, AIFM3, SDR42E1, C6orf136, TMEM178A, ARHGAP42, ETHE1, CHCHD10, STRADB, AKAP1, MYL5, AP1M2, EPN3, DAO, TLE2, VSIG10, MT3, GRAMD2B, OSR1, YBX2, GPRC5C, ATG4D, TMEM120A, PPP1R14D, SCNN1B
